Paper: PMC10897192
Source: Rummagene, which extracts columns of genes from supplementary tables. Genes are given as human symbols even where the study used another organism, and not in the table's order.

Column: 44321_2023_14_MOESM1_ESM.pdf-11-Gene_name
Genes (30): RIGI, BCL2, ABHD4, CGAS, ATG9A, DHCR7, SCAF11, DNAJC3, ATF4, AKT2, FADS1, ATG12, CYP51A1, ATG5, ATG14, CASP1, ATG16L1, ECH1, ATG4A, ATG7, ATG13, ATG4B, CH25H, GM2A, ATG3, GSDMD, IFIT1, HMGCR, GAPDH, BECN1

Column: 44321_2023_14_MOESM1_ESM.pdf-12-IFNB1
Genes (19): PRKAA2, RIPK3, IRF7, SQLE, PGAM5, LAMP1, RIGI, RIPK1, IL6, MLKL, SCD5, OAS1, IFIH1, MAP1LC3B, LAMP2, MSMO1, MAP1LC3A, SREBF2, ULK1
